Source: Rummagene, which extracts columns of genes from supplementary tables. Genes are given as human symbols even where the study used another organism, and not in the table's order.

Genes (12): CCL4 IL6 IL9 CCL11 PDGFB IL4 CXCL8 CCL2 IFNG IL1RN IL7 CXCL10
Column: 41416_2023_Article_2258.nxml--Unnamed_0
Caption: levels were positively correlated with tumour necrosis percentage, we sought to validate this (Table **4**)  Correlations between tumour necrosis percentage and peripheral and mesenteric vein serum cytokine concentrationsUnadjustedPearson rIL7CXCL8IL12IFNGCXCL10CCL4CCL2PDGFB

Genes (7): CCL2 IL7 PDGFB CXCL8 IFNG CXCL10 CCL4
Column: 41416_2023_Article_2258.nxml--Variable; 41416_2023_Article_2258.pdf-8-Unnamed_0

Paper: PMC10241859
